Paper: PMC6610538
Gene lists read by software from the paper's tables and supplementary files (Rummagene). Names were converted to human gene symbols, whatever the organism studied; row order is not kept.

Column: fgene-10-00593.nxml--Human_target_genes
Caption: Synthesis for qRT-PCR (Thermo Fishers Scientific). Primers were designed for human target genes [see **Table 2**]  Primer sequences and the corresponding annealing temperatures (Ta)GFAPP16HES5TUJ1MAP2DCXHPRT
Genes (6): HES5, CDKN2A, HPRT1, GFAP, DCX, MAP2
